Paper: PMC11110958
Source: Rummagene, which extracts columns of genes from supplementary tables. Genes are given as human symbols even where the study used another organism, and not in the table's order.

Column: NIHMS1990562-supplement-1.docx-0-Antibody
Genes (5): CD163 PECAM1 MRC1 MMP9 CD68

Column: NIHMS1990562-supplement-1.docx-1-M1
Genes (20): SLC15A3 CHI3L1 LST1 CCL4 SIGLEC1 CD86 MMP9 GPR183 TLR2 AIF1 CD4 MNDA HCK HLA-DQA1 IRF8 C3AR1 CLIC2 CCL8 ADAMDEC1 SAMSN1

Column: NIHMS1990562-supplement-1.docx-1-M2
Genes (20): NCF2 NPL ACP5 CD4 TREM2 MMP9 CCL13 ADAMDEC1 RNASE6 MS4A6A CLEC4A CCL23 HLA-DQA1 SLC15A3 CCL18 IRF8 HCK AIF1 LY86 CLEC10A
